Paper: PMC12048643 (part 10 of 15)
Gene lists read by software from the paper's tables and supplementary files (Rummagene). Names were converted to human gene symbols, whatever the organism studied; row order is not kept.

Column: 44318_2025_409_MOESM3_ESM.xlsx-regulonTargets-MEF2A
Genes (1147): AAK1 AARD AASS ABAT ABCC5 ABCD2 ABHD13 ABRA ABTB1 ACACB ACADS ACADVL ACHE ACO2 ACOT11 ACP6 ACSF2 ACSL1 ACTA1 ACTA2 ACTC1 ACTG2 ACTN2 ACTN3 ACTN4 ACYP2 ADAMTS6 ADAMTS7 ADAMTSL1 ADAMTSL4 ADCY1 ADCY6 ADD2 ADGRB2 ADORA3 ADPRHL1 ADSS1 AFAP1L1 AFF2 AIG1 AK1 AK9 AKAP6 AKAP9 AKR1C2 AKTIP ALDH4A1 ALDOC ALPK2 ALPK3 ALS2CL AMIGO1 ANAPC16 ANGPT1 ANK2 ANKMY2 ANKRD1 ANKRD33B ANKRD45 ANKRD9 ANO5 APCDD1L APOBEC2 APOOL AQP10 ARHGAP1 ARHGAP26 ARHGAP36 ARHGAP42 ARHGEF9 ARID5B ARL6IP5 ARMC12 ARMC2 ARMCX1 ARMCX3 ARMCX6 ARRDC4 ASAH1 ASAP1 ASB2 ASB8 ASH1L ASPH ASPNAT ASPRV1 ASTN1 ATAD1 ATG4A ATOSA ATP13A3 ATP1A3 ATP1B1 ATP1B2 ATP2A2 ATP2A3 ATP2B3 ATP6V1H ATP7A ATXN1 ATXN7L1 AUH BACH2 BAZ2B BCO2 BDKRB1 BEX4 BHLHE22 BICC1 BIRC3 BIVM BLID BLTP1 BMP10 BMP5 BMP7 BMPR1A BORCS5 BORCS7 BRINP2 BTBD1 BTBD9 BTG1 BZW2 C11orf65 C11orf96 C1QL1 C1QTNF4 C1orf105 C3orf52 C6orf141 C6orf163 C6orf52 C8orf88 CA5B CACFD1 CACNA1C CACNA1D CACNA1G CACNB1 CACNB2 CADM4 CADPS CALCOCO1 CAMK1D CAMK1G CAMK2A CAMK2B CAMK2D CAND2 CAP2 CAPN3 CAPZA2 CASD1 CASKIN1 CASQ1 CASZ1 CATSPER2 CATSPERG CAV2 CBX4 CBX7 CBX8 CCDC102A CCDC107 CCDC141 CCDC160 CCDC8 CCDC80 CCDC85A CCDC91 CCR9 CCRL2 CD79B CD84 CDH13 CDH18 CDH2 CDIN1 CDKN1A CDKN1B CDKN2C CELF2 CFAP221 CHD2 CHGB CHIC1 CHRM2 CIRBP CKB CKM CKMT2 CLCNKB CLDN18 CLDN5 CLGN CLIC4 CLIC5 CLIP1 CMYA5 CNN1 CNTN6 COG1 COG5 COL11A2 COL14A1 COL18A1 COL22A1 COL4A5 COLGALT2 COMMD7 COQ9 CORIN CORO6 COX14 COX6A2 CPEB2 CPEB3 CPEB4 CPNE4 CPNE5 CPT1B CRAT CREM CRIP1 CRIP2 CRLS1 CROT CRYAB CSRNP3 CSRP1 CSRP2 CSRP3 CTBS CTF1 CTNNA2 CTNNA3 CYB561D1 CYBB CYFIP2 CYP2E1 CYP2R1 CYTH2 DACT3 DAG1 DBNDD2 DCAF6 DCDC1 DDIT4 DDX60L DECR1 DENND4A DENND4C DENND5B DES DGKI DIP2C DIS3L2 DIXDC1 DKK3 DLD DMGDH DMPK DNAAF9 DNAH12 DNAJB2 DNAJB4 DNAJC27 DNAJC4 DNAJC6 DOK4 DOK5 DOK7 DPF3 DPY19L4 DPYSL3 DRC8 DRD3 DUSP15 DUSP26 DUSP28 DUSP5 DUSP6 DYNLT1 DYNLT5 DYRK2 DYSF EDNRA EEF1A2 EFCAB13 EGLN1 EGR2 EGR3 EHBP1L1 EIF4A2 ELAPOR2 ELFN2 EMILIN2 ENO2 ENO3 ENPEP ENPP4 ENTPD4 ENTREP1 EPB41L1 EPS15 ERBB2 ERC2 ERCC1 ESRRG ETFB ETV1 ETV5 EXD2 EXOC3L4 EXTL3 EZH1 F13A1 FABP3 FAM110D FAM162A FAM168A FAM174A FAM228B FAM3A FAM3D FAM78A FANK1 FASTKD1 FAXDC2 FBXL17 FBXL22 FBXO32 FBXO4 FBXO40 FBXW11 FBXW4 FDXR FEM1B FER FERMT1 FGF1 FGF11 FGF6 FHL2 FHOD3 FIGN FILIP1 FITM1 FITM2 FLNC FNDC3A FNIP2 FOXJ2 FOXK1 FRAT1 FRMD3 FRMD4B FRMPD3 FSD1L FSD2 FSIP2 FXYD1 FYCO1 GAB1 GABBR1 GADL1 GALC GALNT5 GATA5 GATM GBE1 GDA GDF11 GDF2 GDI1 GDPD1 GFOD1 GFY GGT5 GIMAP8 GIPR GJA3 GKAP1 GLDN GLIS2 GMPR GOLGA1 GOT1 GP1BB GPI GPR153 GPR183 GPR19 GPR37 GPRASP2 GPT GPX7 GRHPR GRIPAP1 GRK4 GSAP GSTM3 H2BC21 H6PD HACD1 HAND2 HAPLN2 HCN1 HCN4 HDAC5 HDAC9 HDHD2 HEATR5A HECTD4 HEG1 HERC3 HFE HHATL HIF3A HIPK3 HIVEP2 HK1 HMBOX1 HMCN1 HRC HSDL1 HSPB1 HSPB2 HSPB3 HSPB6 HSPB7 HSPB8 HSPG2 ID4 IDH2 IDH3A IDUA IFI27L1 IFT140 IFT81 IGFBP7 IL11RA IL17D IL1R2 ILDR2 INAFM2 INPP4B INPP5A INPP5J INSIG2 INTS6L IQCE IRAG1 IRF2BPL IRF9 IRX2 IRX4 ITFG1 ITGA7 ITGB3 ITPR1 ITSN1 ITSN2 JAK2 JPH1 JPH2 JUP KAT2B KAT6B KATNAL2 KBTBD13 KBTBD8 KCNA5 KCNA7 KCNC3 KCNH2 KCNH7 KCNIP1 KCNIP2 KCNMB1 KCNQ1 KCNV1 KCTD12 KDM3A KDM4B KDM6A KHDRBS2 KIAA0232 KIAA0513 KIDINS220 KIF13A KIF13B KIF26B KLF12 KLHDC3 KLHDC8B KLHL13 KLHL14 KLHL2 KLHL20 KLHL21 KLHL24 KLHL30 KLHL31 KLHL41 KLHL42 KMT2C KMT2E KRCC1 KREMEN1 L3MBTL4 LAMA4 LAMB2 LAMTOR5 LBH LCORL LDB3 LENG8 LGALS8 LGI2 LGI4 LGMN LHPP LIMS2 LIPH LMBRD2 LMO7 LMOD1 LMOD2 LMTK1 LMTK2 LNX1 LOXL3 LPCAT4 LPP LRCH1 LRCH2 LRRC10 LRRC20 LRRC24 LRRC4 LRRN4 LRRTM3 LSMEM2 LTBP1 LTBP3 LYPLAL1 LYST MACF1 MADD MAEL MAN1C1 MAN2A2 MAP1A MAPK4 MAPK8IP3 MAPKAPK2 MAPKBP1 MAPRE3 MARCHF10 MARCHF11 MARCHF2 MARK1 MASP1 MAST2 MAST4 MATCAP1 MB MBD5 MBNL1 MBTPS2 MCRIP2 MDH1 MDH2 MECP2 MED12 MEF2A MEF2C MEF2D MEGF8 MEIS2 METRNL MFSD11 MGAT4A MGST3 MIB2 MICAL2 MICAL3 MIMS2 MITF MKKS MLF1 MLLT3 MLLT6 MLN MMD MMP15 MOB1B MOCS2 MOG MORN4 MPP7 MPPE1 MPPED2 MRAP MRAS MSRA MSRB2 MSRB3 MTERF2 MTPN MTSS1 MTURN MTUS2 MTX2 MXRA7 MYBPC3 MYH2 MYH7 MYL2 MYL3 MYL4 MYL5 MYL6 MYL7 MYL9 MYLK3 MYO18A MYO18B MYO9A MYOCD MYOF MYOM1 MYOM2 MYOZ1 MYOZ2 MYPN MYRF MYZAP NAPEPLD NAV3 NAXE NBEA NDRG2 NDUFA5 NDUFA8 NDUFAF3 NEBL NEK1 NEK7 NEK9 NES NEURL1B NEURL2 NEUROG2 NEXN NFATC2 NFIA NFIC NFKBIZ NFYB NGLY1 NID2 NIPAL2 NIPSNAP3A NIPSNAP3B NISCH NKX2-5 NKX2-6 NLGN3 NLRP3 NMNAT1 NMNAT3 NNT NOL4 NOS1 NOVA1 NPEPL1 NPPA NPTN NPTX1 NPY5R NR2E3 NR4A3 NRDE2 NREP NT5E NTF4 NUDT19 OAZ2 OBSCN OBSL1 OGDHL OPLAH OR13C4 OR13C9 OR51E2 OSBP2 OVGP1 OXNAD1 OXR1 P2RX6 P4HTM PACS2 PACSIN1 PALLD PALM2AKAP2 PAM PAPPA2 PBX1 PBXIP1 PCDH7 PCDHA10 PCGF5 PCYT1A PDE4D PDGFA PDHA1 PDIK1L PDK1 PDK2 PDK3 PDLIM5 PDSS2 PEMT PER1 PFKM PFKP PGAM2 PGM1 PGM5 PGPEP1 PHACTR3 PHC3 PHEX PHF20L1 PHF21A PHKA2 PHKB PHLDB1 PHPT1 PHTF1 PICK1 PINK1 PJA2 PKIA PLCB4 PLCL2 PLD1 PLEKHA2 PLEKHA5 PLEKHA7 PLEKHO1 PLGLB2 PLK3 PLN PLOD2 PLPPR4 PMVK PNKD PNMT PNPLA8 PNRC1 PODN POLN POLR3GL POMGNT1 POPDC1 POPDC2 POPDC3 POU3F2 PPARA PPARGC1A PPFIA4 PPIP5K1 PPM1J PPM1K PPP1CB PPP1R12A PPP1R12B PPP1R13B PPP1R13L PPP1R14C PPP1R1A PPP1R3C PPP1R3F PPP2R3A PPP3CC PPTC7 PRAF2 PRDX1 PRELID2 PRICKLE1 PRKAA2 PRKACA PRKAG2 PRKAR2B PRKCA PRKCB PRKCE PRKCH PRKG1 PROX1 PRPH2 PRSS23 PSD3 PTBP2 PTGES PTGR2 PTP4A3 PTPRD PTPRE PTPRK PTPRT PYGB PYGM QKI QRFPR RAB12 RAB27A RAB2B RAB3A RAB3IP RABEP2 RABGAP1 RABGAP1L RALGAPA1 RAPGEF3 RASGRP2 RASL11B RASSF5 RBFOX2 RBM20 RBM24 RBM38 RBMS3 RBPMS RBPMS2 RCAN1 RCAN2 RCSD1 REEP1 REPS2 RFTN1 RGS14 RHOBTB2 RHOQ RHOT1 RIC8B RILPL1 RIMS2 RNF103 RNF125 RNF14 RNF146 RNF207 RNLS ROGDI RRAD RRAGD RSF1 RSRP1 RUSC2 RWDD2A RXRG RYR1 RYR2 S100Z S1PR1 SAMD4A SAMTOR SCAI SCARB2 SCMH1 SCRN3 SCTR SDCCAG8 SDHA SEC31B SEMA3A SEMA5A SERP2 SERPINE1 SERPINF1 SGCA SGCB SGPP2 SH2B1 SH2B2 SH3BGR SH3BGRL SH3BGRL2 SH3GL3 SH3GLB1 SH3GLB2 SHC4 SHD SHROOM2 SIL1 SIRAL2 SIRPA SKIDA1 SLC12A6 SLC16A12 SLC16A3 SLC16A7 SLC1A3 SLC20A2 SLC22A17 SLC25A11 SLC25A12 SLC25A27 SLC25A36 SLC25A4 SLC25A47 SLC26A9 SLC2A11 SLC30A3 SLC30A4 SLC4A3 SLC6A20 SLC8A1 SLC9A7 SLCO3A1 SMARCA1 SMARCD3 SMIM10L2B SMIM3 SMIM8 SMPX SMTNL2 SMYD1 SMYD3 SNAP25 SNAP91 SNCA SNTA1 SNX19 SNX21 SNX6 SOBP SOD2 SOD3 SORBS1 SORBS2 SORCS1 SORT1 SP6 SPAG4 SPAG7 SPATA24 SPEG SPINK4 SPMAP2 SPN SPTA1 SPTB SPTBN1 SRF SRI SRL SSBP2 SSH2 SSX2IP ST6GALNAC4 ST7 STAC3 STAMBPL1 STAU2 STBD1 STC2 STPG2 STRIP2 STRN STUM STX12 STX16 SUSD6 SVIL SYCP2L SYNGR3 SYNPO2 SYNPO2L SYPL2 SYTL2 SYTL3 SYTL4 TACC2 TAGLN TANC2 TAPT1 TBKBP1 TBR1 TBX5 TCAP TCEA3 TCEAL1 TCP11L2 TEAD3 TECRL TESC TET2 TEX35 TFEB TGFB2 TGFBI THBS1 THBS4 THRA TLE6 TM7SF2 TMED4 TMEM106B TMEM116 TMEM127 TMEM144 TMEM163 TMEM169 TMEM17 TMEM38A TMEM41A TMEM45A TMEM47 TMEM63B TMEM65 TMEM71 TMEM8B TMX4 TNFRSF12A TNFSF18 TNNC1 TNNC2 TNNI1 TNNI3 TNNI3K TNNT2 TOB1 TP53BP1 TP53INP2 TPM1 TPM2 TRAPPC9 TRDN TRIB1 TRIM24 TRIM54 TRIM55 TRIM63 TRIM9 TRPC1 TRPC3 TRPM4 TRPV1 TSC22D1 TSC22D2 TSC22D3 TSHR TSPAN11 TSPAN15 TSPAN2 TSPAN32 TSPAN7 TSPAN9 TSPOAP1 TSSK1B TTBK2 TTC14 TTC39A TTLL3 TTN TXLNB UACA UBE2H UBE2L6 UBE2QL1 UBXN10 UGP2 UNC45B UNC5B UNC5CL UQCC1 URGCP USP13 USP2 USP28 USP35 USP4 VAMP2 VASH1 VCAM1 VCAN VCL VEGFA VLDLR VNN2 VPS13A VPS13C VPS37B VPS45 VSTM2L WDR6 WDTC1 WIPF3 WNK2 WNT2 WSB1 XIRP1 XIRP2 XK XPR1 YAF2 YPEL2 YPEL5 ZBTB20 ZBTB37 ZBTB41 ZBTB43 ZC2HC1A ZC3H11D ZDBF2 ZDHHC21 ZER1 ZFHX3 ZFP57 ZFPM2 ZFYVE16 ZHX1 ZKSCAN3 ZKSCAN8 ZMAT1 ZMAT4 ZMYND11 ZNF181 ZNF219 ZNF333 ZNF382 ZNF428 ZNF436 ZNF469 ZNF548 ZNF606 ZNF608 ZNF704 ZNF774 ZNF784 ZNF827

Column: 44318_2025_409_MOESM3_ESM.xlsx-regulonTargets-MEF2C
Genes (1536): A2M AAK1 AARD AASS ABCC5 ABHD13 ABHD2 ABI3 ABLIM1 ABRA ABTB1 ABTB2 ACACB ACADS ACADVL ACHE ACO2 ACOT11 ACP6 ACSF2 ACSL1 ACTA1 ACTA2 ACTC1 ACTG1 ACTN2 ACTN4 ACVRL1 ACYP1 ACYP2 ADAM15 ADAMTS3 ADAMTS6 ADAMTSL1 ADAMTSL4 ADCK5 ADCY1 ADCY4 ADCY6 ADD2 ADGRD1 ADGRG2 ADGRL4 ADHFE1 ADM ADORA1 ADORA2A ADPRH ADSS1 AFAP1L1 AFF2 AGBL4 AGFG2 AGO4 AHCYL2 AIF1 AIG1 AK1 AK4 AK9 AKAP1 AKAP19 AKAP9 AKIRIN1 AKR1A1 AKTIP ALDH4A1 ALDOC ALKBH5 ALOX12 ALPK2 ALPK3 ALX3 AMIGO1 ANGPT1 ANKRD1 ANKRD33B ANKRD45 ANKRD9 ANO3 ANO5 ANO8 ANTXR2 APCDD1L APOBEC2 APOD ARAP1 ARAP3 ARHGAP25 ARHGAP26 ARHGAP27 ARHGAP31 ARHGAP33 ARHGAP4 ARHGAP42 ARHGEF12 ARHGEF15 ARHGEF2 ARHGEF3 ARHGEF4 ARHGEF9 ARK2N ARL10 ARMCX6 ASAP2 ASB10 ASB12 ASB16 ASB2 ASPH ASPRV1 ASTN1 ATAD1 ATAT1 ATG4A ATL3 ATOSA ATP13A3 ATP1B1 ATP1B2 ATP2A2 ATP2A3 ATP2B2 ATP2B3 ATP6V0A1 ATP6V1C2 ATP8B2 ATXN1 AUH BACH2 BARX2 BAZ2B BCAT2 BCHE BCKDHB BCL2 BCL2L11 BCL6B BCO2 BCOR BICC1 BIK BLCAP BLID BLTP1 BMP10 BMP2 BMP5 BMP7 BMPER BNIP3L BORCS5 BRINP2 BTBD3 BTBD9 BTG1 BZW2 C11orf96 C14orf39 C19orf81 C1QL1 C1QTNF4 C1QTNF6 C1orf21 C3orf18 C3orf52 C6orf136 C6orf52 C7 C8orf88 CA5B CACNA1C CACNA1D CACNB1 CACNB2 CADM4 CADPS CADPS2 CALCOCO1 CALCRL CAMK1G CAMK2A CAMK2D CAMK2G CAND2 CAP2 CAPZA2 CARD19 CASD1 CASKIN1 CASZ1 CATSPER2 CAV2 CBL CBX4 CBX8 CC2D2B CCDC102B CCDC136 CCDC141 CCDC180 CCDC181 CCDC33 CCDC60 CCDC69 CCDC80 CCDC85A CCDC93 CCL20 CCM2L CCNG2 CCR9 CCRL2 CCSER1 CD109 CD300LG CD34 CD40 CD79B CD93 CDC14B CDCA7L CDH13 CDH2 CDH4 CDH5 CDIN1 CDK8 CDKN1B CDKN2D CDS1 CELF1 CELF2 CEND1 CERS6 CETN3 CFAP221 CFLAR CFP CGA CHCHD10 CHIC1 CHIC2 CHRM2 CHST11 CHST15 CHST7 CIART CISD1 CITED4 CKB CKMT2 CLCN4 CLCN5 CLCNKA CLGN CLHC1 CLIC4 CLMN CLSTN2 CMC1 CMYA5 CNN1 CNOT6L CNRIP1 CNTNAP4 COL11A2 COL22A1 COL24A1 COL2A1 COL4A2 COL4A6 COL9A1 COLGALT2 COMMD3 COMMD7 COQ10A COQ9 CORIN CORO6 CORO7 COTL1 COX17 COXFA4L3 CPE CPEB2 CPEB3 CPEB4 CPNE2 CPNE4 CPQ CPT1B CRADD CRAT CREBL2 CREM CRHBP CRIP1 CRIP2 CRLS1 CRTAC1 CRYAB CSRNP3 CSRP1 CSRP2 CSRP3 CTF1 CTNNA2 CTNNA3 CTTNBP2 CXXC4 CYBB CYP2E1 CYSLTR2 CYTH1 DAB1 DACH1 DACT3 DBI DBNDD2 DCAF11 DCHS1 DCLK2 DDIT4 DDIT4L DENND4A DENND4C DENND5B DGKI DIP2B DISC1 DIXDC1 DKK3 DLC1 DLG3 DMPK DNAJB2 DNAJB4 DNAJC27 DNAJC4 DNAJC6 DNHD1 DOCK6 DOK4 DOK6 DOK7 DPF3 DPY19L4 DPYSL3 DRC8 DRP2 DSTN DUSP26 DUSP5 DUSP6 DYNC2I1 DYNLT1 DYNLT5 DYRK2 DYRK4 DYSF DZIP1L E2F3 ECSCR EDNRA EEF1A2 EFHC2 EFNA1 EFNB1 EFR3B EFS EGF EGFL7 EGLN1 EGLN3 EHBP1L1 EHD3 ELAPOR2 ELF2 EMC9 EMCN EMILIN1 EMILIN2 ENG ENGASE ENO1 ENO2 ENO3 ENPEP ENPP4 ENTPD1 ENTPD4 EPB41L1 EPB41L3 EPB42 EPHA7 EPHB3 EPPK1 EPS15 EPS15L1 ERBB2 ERC2 ERCC1 ERG ESAM ESRRA ESRRG ETFB ETS1 ETV1 ETV2 ETV5 EVA1B EXD2 EXOC3L1 EXOC3L2 EXOC6 EXPH5 EXTL1 EXTL3 EZH1 F2R F2RL2 F2RL3 FABP3 FAIM2 FAM110D FAM162A FAM167B FAM168A FAM171A2 FAM171B FAM174B FAM178B FAM222A FAM227B FAM228B FAR2 FASTKD1 FBLIM1 FBLN2 FBXL17 FBXL22 FBXW11 FBXW4 FCHSD2 FEM1B FER FERMT1 FERMT3 FGD5 FGF10 FGF11 FGF13 FGF16 FGF18 FGF23 FGF6 FGF8 FGFR3 FIGN FILIP1 FITM2 FKBP5 FLI1 FLNC FLT1 FLT4 FMNL3 FN1 FNBP1 FNBP1L FNIP2 FOS FOXJ2 FOXP1 FRAT1 FRAT2 FRMD3 FRMD4B FRMD5 FRMD6 FSD1L FSD2 FTL FUT1 FXYD4 FYCO1 GAB1 GAB3 GABBR1 GAL3ST3 GALC GALNT5 GALNT6 GAMT GARIN1A GAS2L3 GATA4 GATA5 GATM GBE1 GCLC GDF11 GDF2 GDI1 GDPD1 GDPD5 GFOD1 GFRA2 GFY GGA2 GHITM GIMAP7 GIMAP8 GIPC3 GIPR GKAP1 GLRB GLUL GM2A GMPR GNG11 GNG7 GNG8 GOLM1 GOT1 GP1BB GPC2 GPCPD1 GPR157 GPR162 GPR183 GPR19 GPR3 GPR61 GPRASP2 GPRIN1 GPT GPX3 GREB1 GRIA3 GRIPAP1 GSAP GSDMB GSTK1 GSTM3 H1-0 HACD1 HADH HAND2 HCLS1 HCN1 HDAC5 HDAC7 HDAC9 HDIP1 HECA HECTD4 HEG1 HEMK2 HERC1 HERC3 HEY1 HHEX HID1 HIF3A HIPK2 HIPK3 HIVEP2 HK1 HLF HMBOX1 HMCN1 HOMER1 HOMER3 HOPX HPCAL1 HRC HRH2 HSD3B7 HSDL1 HSPA12B HSPB1 HSPB2 HSPG2 HYAL2 ICA1L ICAM2 ID2 ID4 IDH2 IDH3A IDNK IER2 IFT57 IFT81 IGFBP2 IGFBP4 IGFBP7 IL16 IL1R1 IL4R ILDR2 IMPA1 INAFM2 INHBA INPP1 INPP5A INPP5D INPP5J INSIG2 INTS6L IQGAP2 IRAG1 IRF2BP2 IRX2 IRX4 IRX5 ISL1 ITGA10 ITGA7 ITGA9 ITGB1BP2 ITM2B ITPKB ITPR1 ITSN1 JAG1 JAG2 JAK1 JAK2 JAM3 JMJD1C JPH1 JPH2 JUP KALRN KANK1 KANK3 KAT6B KCNA5 KCNA7 KCNC3 KCNC4 KCNH2 KCNIP2 KCNJ16 KCNK5 KCNK6 KCNMB1 KCNN1 KCNN2 KCNQ1 KCNQ4 KCNT2 KCTD6 KDM3A KDM4B KDM6A KDR KHDRBS2 KIAA0232 KIAA0513 KIDINS220 KIF13A KIF26B KL KLC4 KLF10 KLF12 KLF2 KLF7 KLHDC3 KLHDC8B KLHL13 KLHL14 KLHL2 KLHL20 KLHL21 KLHL24 KLHL3 KLHL31 KLHL38 KLHL40 KLK8 KRCC1 KREMEN1 KRT8 KY LAMB2 LAPTM4B LAPTM5 LBH LCP2 LGI4 LGMN LGR4 LHFPL1 LHFPL2 LHX5 LIMCH1 LIPE LIPH LMBRD2 LMO2 LMO7 LMOD1 LMTK2 LNP1 LNX1 LONRF3 LOXL4 LPAR1 LPAR6 LPCAT4 LPIN2 LPIN3 LRAT LRCH1 LRCH2 LRP12 LRP1B LRRC24 LRRC39 LRRC4 LRRC63 LRRC8C LRRN3 LRRN4 LRRTM1 LRRTM3 LSMEM2 LTBP1 LTBP3 LTBP4 LUC7L3 LYL1 LYPLAL1 LYRM1 MACF1 MACROD1 MADD MAML3 MAN2A2 MAP1A MAP3K11 MAP3K12 MAP4K2 MAP6 MAPDA MAPK11 MAPKAPK2 MAPKBP1 MARCHF11 MARCHF3 MARCKS MARK1 MASP1 MAST2 MATCAP1 MBNL1 MBOAT1 MBTPS2 MCAM MCRIP2 MCTP2 MDH1 ME2 MECOM MED9 MEF2A MEF2C MEF2D MEIS1 MEIS2 METRN METRNL MEX3B MFNG MGAT4A MIB2 MICAL2 MICAL3 MICU3 MIEF2 MITF MKKS MLF1 MLKL MLLT11 MLLT3 MMD MMP13 MMP14 MMP15 MMRN1 MMRN2 MOB1B MOG MORN4 MPC1 MPC2 MPP7 MPPED2 MRAS MROH7 MSANTD4 MSRB2 MSRB3 MTERF2 MTFR1L MTHFD2L MTPN MTSS1 MTUS1 MXD3 MXI1 MXRA7 MYBPC3 MYCL MYCT1 MYEF2 MYH11 MYL2 MYL4 MYL6 MYL7 MYL9 MYLK MYLK3 MYO18A MYO18B MYO1C MYO1D MYO5A MYO9A MYOCD MYOF MYOM1 MYOM2 MYRFL MYZAP NAP1L2 NAPEPLD NAV1 NAXE NBEA NBEAL2 NCALD NCKAP5 NCR3LG1 NDRG2 NDST2 NDUFA5 NDUFA8 NDUFAF3 NDUFS4 NEBL NEDD9 NEK9 NELL2 NEMF NES NEURL1B NEUROG2 NEXN NFATC2 NHERF2 NID1 NID2 NIPAL2 NIPAL4 NIPSNAP3A NKX2-5 NKX2-6 NLGN1 NLGN3 NLRC3 NLRP1 NMNAT1 NMRK2 NNT NOL4 NOPCHAP1 NOS3 NOSTRIN NOTCH1 NOVA1 NOVA2 NPAS4 NPB NPEPL1 NPPC NPR1 NPR3 NPTN NPY5R NR2F2 NR4A3 NREP NRP2 NRROS NRTN NRXN1 NT5E NUDT19 NXPH1 OAZ2 OBSCN ODAD4 OGDHL OIT3 OPLAH OR13C3 OSBPL3 OSBPL7 OSR1 OTOG OTUD7A OXNAD1 OXR1 P2RY1 P4HA1 P4HTM PACRG PACSIN1 PALD1 PALLD PALM2AKAP2 PAM PANK4 PAPOLB PAPPA2 PBX1 PBXIP1 PCBP4 PCDH12 PCDH7 PCGF5 PCSK4 PCYT1A PDCL3 PDE1B PDE2A PDE4B PDE4C PDE4D PDGFA PDGFRA PDHA1 PDK1 PDK2 PDK3 PDLIM1 PDLIM4 PDLIM5 PDLIM7 PDSS2 PEAK1 PEAR1 PEMT PER1 PFKFB4 PFKM PFKP PGK1 PGM1 PGM5 PGPEP1 PHEX PHF1 PHF20L1 PHKB PHLDB3 PIAS2 PIEZO2 PIGL PIK3AP1 PIK3C3 PIK3CG PIP4K2A PITPNM2 PKIA PKN1 PKP2 PLAUR PLCB1 PLCB2 PLCB4 PLCL2 PLD1 PLEKHA2 PLEKHA5 PLEKHA7 PLEKHG1 PLEKHH3 PLEKHM1 PLEKHO1 PLK2 PLK3 PLN PLOD1 PLOD2 PLPP7 PLPPR4 PLVAP PLXND1 PMVK PNISR PNKD PNMT PNPLA8 PNRC1 POLR3GL POPDC1 POPDC3 POU3F2 PPARA PPARGC1A PPFIA4 PPIP5K1 PPM1F PPM1J PPME1 PPP1CB PPP1R12A PPP1R12B PPP1R13B PPP1R13L PPP1R14C PPP1R16B PPP1R18 PPP1R1A PPP1R3C PPP1R3E PPP1R3F PPP1R3G PPP1R9A PPP2R3A PPTC7 PRCP PRDX1 PRDX2 PRELID2 PRICKLE1 PRKAA2 PRKACA PRKAG2 PRKAR2B PRKCA PRKCE PRKCH PRKG1 PROS1 PROX1 PRPH2 PRPSAP2 PRR5L PRRG3 PRRX2 PRSS23 PSAPL1 PSD3 PTBP2 PTCHD4 PTGER2 PTGER3 PTGER4 PTGES PTGS2 PTH2 PTP4A3 PTPRB PTPRD PTPRE PTPRK PTPRM PURG PUS10 PXDN PYGB PYGL PYGM PYM1 QKI QRFPR RAB12 RAB2B RAB33A RAB3A RAB3C RAB3IP RAB40B RAB6A RAB8B RABEP2 RABGAP1L RADIL RALB RALGAPA1 RALGDS RAMP2 RAPGEF3 RAPGEF5 RARB RASGRP2 RASGRP3 RASIP1 RASL11B RASSF2 RASSF3 RASSF4 RASSF5 RBBP8 RBFOX2 RBM20 RBM24 RBM38 RBMS3 RBPMS RBPMS2 RCAN1 RCBTB2 RCSD1 RD3L RDX REEP1 REEP2 REPS2 RFTN1 RFTN2 RGS7BP RHOBTB2 RHOJ RHOQ RHOT1 RIC8B RILPL1 RIN2 RIOK3 RIT1 RNASE7 RND2 RNF103 RNF14 RNF152 RNF180 RNF19A RNF38 ROBO4 ROGDI RORA RPH3AL RRAD RRAGD RSPO1 RTN2 RUBCN RUSC2 RYR1 RYR2 S100A16 S100A4 S100Z S1PR1 S1PR2 SAMTOR SCARF1 SCMH1 SDCBP2 SDHA SDR9C7 SEC31B SEL1L3 SELP SEMA3A SEMA5A SERPINF1 SERPINI1 SGCA SGCB SGIP1 SGK1 SGPP2 SH2B1 SH2D3C SH3BGR SH3BGRL SH3GLB1 SH3KBP1 SH3PXD2A SH3RF2 SH3RF3 SHANK3 SHC1 SHD SHE SHISA2 SHISA3 SHROOM4 SIAH3 SIN3B SIPA1 SIRAL2 SIRPA SIX5 SKIDA1 SKOR1 SLAIN1 SLC12A6 SLC16A12 SLC16A3 SLC1A3 SLC1A4 SLC20A2 SLC22A17 SLC25A11 SLC25A12 SLC25A27 SLC25A35 SLC25A37 SLC25A4 SLC26A6 SLC27A3 SLC2A11 SLC2A12 SLC2A3 SLC2A4 SLC30A2 SLC30A3 SLC38A3 SLC41A1 SLC4A3 SLC4A5 SLC6A20 SLC8A1 SLC9A9 SLCO6A1 SLIT2 SMAD9 SMARCD3 SMIM1 SMIM3 SMPX SMTNL1 SMTNL2 SMYD1 SNAP25 SNCA SNCG SNRK SNTA1 SNX21 SOBP SOD2 SOD3 SOHLH2 SORBS1 SORBS2 SORT1 SOX18 SOX7 SPACA6 SPACDR SPATA13 SPATA24 SPATA4 SPEG SPINK4 SPINK5 SPNS2 SPOCK3 SPRY4 SPSB1 SPTB SPTBN1 SPTSSA SRF SRI SRL SSBP2 SSC5D SSH2 SSX2IP ST3GAL6 ST6GALNAC4 ST7 ST8SIA4 STAB1 STAC3 STAMBPL1 STARD3NL STARD8 STAT1 STAT3 STAT5B STAU2 STC2 STING1 STK10 STK3 STK33 STRA6 STRIP2 STRN STX12 STX16 SUCLA2 SUSD6 SV2C SVIL SYCP2L SYNE1 SYNE2 SYNGAP1 SYNGR3 SYNJ2BP SYNPO2 SYNPO2L SYTL2 SYTL4 TACC2 TAGLN TAL1 TAMALIN TANC2 TARS3 TBC1D10C TBC1D4 TBC1D8 TBKBP1 TBX2 TBX5 TBXA2R TCAP TCEAL1 TCEAL5 TCP11L2 TDRD10 TDRP TECPR1 TEK TESC TET2 TFEB TFPI TFPI2 TGFB2 TGM2 TGM3 THAP2 THBS1 THBS4 THEM6 THRA THSD1 THY1 TIE1 TIMP3 TIPARP TJP1 TLE2 TLE6 TLR4 TM4SF1 TM4SF18 TM6SF1 TM6SF2 TM7SF2 TMC6 TMEM106B TMEM106C TMEM107 TMEM116 TMEM132C TMEM144 TMEM167A TMEM201 TMEM204 TMEM242 TMEM255B TMEM31 TMEM38A TMEM45A TMEM47 TMEM65 TMIE TMOD1 TMOD2 TMX4 TNFRSF12A TNFRSF1B TNIK TNNC1 TNNC2 TNNI1 TNNI3 TNNI3K TNNT2 TNNT3 TNS2 TNXB TOB1 TP53I11 TP53INP2 TPM1 TPM2 TPRG1 TRAPPC9 TRDN TRIB1 TRIM24 TRIM47 TRIM54 TRIM55 TRIM9 TRMT2B TRMU TRPM3 TRPM4 TRPV1 TSC22D1 TSC22D3 TSPAN11 TSPAN13 TSPAN15 TSPAN2 TSPAN32 TSPAN7 TSPOAP1 TTBK2 TTC21A TTLL1 TTLL13 TTLL3 TTLL5 TTN TUFT1 TWIST1 TXNIP UBASH3B UBE2B UBE2H UBE2L6 UBE2O UCKL1 UGP2 UNC45B UNC5B UNC5CL UNC79 UQCRC2 URGCP USP2 USP28 USP35 USP4 VAMP2 VAMP5 VASH1 VAV3 VCAN VCL VDAC3 VEGFC VLDLR VPS13A VPS37B VSIG2 VSNL1 VSTM2L VSTM4 VSX2 VTCN1 VWA1 VWA8 VWDE VWF WFDC1 WIPF3 WIPI1 WNK2 WNT11 WSB1 WSCD1 WWTR1 XIRP1 XIRP2 XPR1 XYLT1 XYLT2 YAF2 YIPF7 YJU2B YPEL1 YPEL2 YPEL5 ZBTB20 ZBTB37 ZBTB43 ZC2HC1A ZDBF2 ZDHHC21 ZDHHC23 ZEB1 ZFHX2 ZFHX3 ZHX1 ZKSCAN3 ZKSCAN8 ZMAT1 ZMAT4 ZMYM3 ZNF160 ZNF219 ZNF276 ZNF292 ZNF382 ZNF385D ZNF420 ZNF436 ZNF467 ZNF503 ZNF546 ZNF548 ZNF579 ZNF608 ZNF704 ZNF711 ZNF770 ZNF780B ZNF827 ZNRF2 ZSCAN18 ZSCAN31

Column: 44318_2025_409_MOESM3_ESM.xlsx-regulonTargets-MEIS1
Genes (180): ABTB1 ADAMTS12 AFF3 AGMO ALDH1A2 ANK3 ANKRD33B ANKRD63 ARL4C ARMC12 ARVCF BCKDHB BEND5 BMPER BNIP3L BOC BPHL C1orf54 C3 CBLB CCDC102B CCDC178 CD36 CD82 CDC20B CDIN1 CDK14 CEBPE CELF2 CFAP44 CLCN5 COL2A1 CPS1 CREG1 CRH CROT CTTNBP2 CXXC4 CYP7A1 DAB1 DNMT3A DOCK9 EMP2 EPHB2 EPHB6 EZH1 FAT1 FGF10 FGGY FIGN FOXC2 FOXF2 FOXP1 FXYD6 FYN FZD4 GCNT2 GLI3 GRB14 HECTD2 HEY1 HMGA2 HOXB1 IQGAP2 IRX1 IRX3 IRX5 JAG1 KCNAB1 KCNB2 KDM4B KLF12 LAMA1 LGR4 LHFPL1 LIX1 LNPEP LNX1 LRRC4 LRRC69 LRRTM4 MBOAT1 MEIS1 MEIS2 MEOX2 METRN MMP16 MPPED1 MRAP2 MYCL MYO6 MYOM3 N4BP2L1 NAALAD2 NAV1 NDNF NELL2 NEO1 NFKBIZ NHS NKX3-1 NMNAT2 NOS1AP NREP NRSN1 NTF3 NTRK2 PAK6 PBX1 PBX3 PDE1B PDGFRA PGF PLA2G4A PLCB1 PLCE1 PLCH1 PLPPR4 PLSCR5 PMFBP1 POU6F2 PRDM5 PRELID2 PREX2 PRKD1 PRMT2IP PRRX1 PRRX2 PRSS12 PTGIS RAB9B RALYL RARB RBM20 RDH10 RFTN1 RFTN2 RUNX1T1 SCMH1 SDK2 SERPING1 SGCZ SH3KBP1 SIAH3 SLC16A9 SLC1A3 SLC22A23 SLC35F1 SLC7A2 SLCO1A2 SMIM14 SMOC1 SOD3 SORL1 SPATA13 ST3GAL6 STC2 STOX1 SYT10 SYT13 TFAP2A TIMP4 TMEM171 TMEM45A TMTC1 TOX TP53I11 TRIM58 TRPM3 TSC22D1 TSHZ2 TTC39C TTLL7 USP27X VCAN VSTM2A WASF1 WDR86 ZC3H6 ZNF503

Column: 44318_2025_409_MOESM3_ESM.xlsx-regulonTargets-MEIS2
Genes (81): ABCA1 ADGRG2 AIG1 ALCAM ALPK1 ANGPT1 ANTXR2 APOLD1 ARHGEF28 B3GALT5 BPNT2 C1QTNF4 CA8 CAPS2 CD96 CDIN1 CELF2 CHGB CPE CTTNBP2 DCN DOCK8 DPYSL3 EGLN1 EMILIN1 FZD4 GJA3 GLB1L2 GLIS2 GPC3 HEY1 IGFBPL1 KCNN2 MEIS2 NFKBIZ NPEPL1 NUDT19 PBX1 PBX3 PCSK5 PDE1B PDE4D PDZRN3 PDZRN4 PLIN2 PLSCR5 PREX2 PRICKLE1 PTGR3 PTN RARA RGS6 SAMD12 SCMH1 SEMA3A SERPINE1 SLC18A2 SLC22A10 SLC7A14 SNCAIP SRI SSH2 STC2 SVIL SYCE2 SYT10 TET2 TMCC1 TMEM45A TMTC1 TNXB TRAF3IP2 TRPC3 TSPAN18 TSPOAP1 UBXN10 VCAM1 VCAN ZNF703 ZNF780B ZSCAN23

Column: 44318_2025_409_MOESM3_ESM.xlsx-regulonTargets-MESP1_cust
Genes (130): ABCA1 ABTB2 ABTB3 ADAMTS12 ADCY3 ADGRG5 ADORA1 ADRA2C AGAP2 AP3B2 APIP ARHGAP31 ATOH8 BEGAIN BMP4 CAPN15 CD44 CDK5R1 CHL1 CLDN11 COCH COL4A5 COL4A6 CORO2A CRABP1 CYGB DLL1 DLL3 EIF4E3 F13A1 FADS1 FAM13A FAM234B FAM78B FBLN7 FBN2 FERMT2 FGF2 FGF4 FIGNL2 FOXH1 FOXP1 FREM1 FUT4 FZD4 FZD7 GADD45G GDAP1L1 GFOD1 GLIS1 GNAL GPAT3 HAND1 HECW2 HEY2 HK1 HPRT1 INSYN1 IRX3 ITGA1 ITGA9 ITPRIPL1 KCNH5 KCNIP3 KCNN3 KIF21B KIF26B KLRG2 KSR1 LAD1 LAPTM4B LPAR3 LRP3 LXN MARS2 MFAP4 MID1IP1 NAALAD2 NGF NHLH2 NIPA1 NKD1 NKX1-2 NUAK1 NUDT9 OSBPL6 P3H2 PAM PCDH19 PHLDA1 PHLDA2 PPM1E PTPRU PXYLP1 RAB39B RARB RHOBTB3 RIN2 RND3 RNF138 RPH3A RPRML SCARF2 SDK2 SEMA6D SERPINB9 SH3BP1 SHISA9 SIAH2 SLC24A2 SLC27A6 SLC38A5 SLC43A1 SLC6A8 SNAI1 SNX25 SPARCL1 ST6GALNAC5 ST8SIA1 STAC2 STMN3 TAF4B TBX6 TEAD1 TMEM132E TMEM200C USP18 VOPP1 WNT5A ZCCHC12

Column: 44318_2025_409_MOESM3_ESM.xlsx-regulonTargets-MGA
Genes (15): APBB1IP CALML6 CSMD1 CYP24A1 DSG3 F13A1 FXYD3 GJA5 MGA OR51E2 POU5F1B RFESD RTN4RL2 SP9 UCN2

Column: 44318_2025_409_MOESM3_ESM.xlsx-regulonTargets-MSX1
Genes (277): ACTN1 ADAMTS4 ADORA1 AGPAT2 AKAP12 AMOTL1 AMOTL2 AMPH ANKH ANXA2 ANXA5 ANXA6 AP1G1 ARID3A ASS1 ATP2B4 ATRNL1 AXIN2 AZIN2 BAG3 BAIAP2L1 BAMBI BASP1 BCAR3 BCL11A BCL3 BCL9L BCOR BIN1 BMP4 BNC2 BOK CA8 CACNA2D1 CACNG8 CCND3 CDC42EP1 CDC42EP3 CDC42EP4 CDH11 CDH24 CDK6 CEP85L CFAP95 CGNL1 CHRDL1 CHST1 CHST11 CHSY1 CLEC11A CLEC7A CMIP COL5A1 COL5A2 COLEC12 CPXM2 CRIM1 CSMD2 CTIF CTNNB1 CUEDC1 CYB5R2 CYGB DBX1 DDR2 DKK1 DOCK11 DOK4 DSCAM DSE DYNC1I1 E2F8 ELK3 EPHA5 ERBB4 EVA1B EVX1 EXT1 FAM89A FBLN1 FBXL7 FGF19 FGFR2 FIGNL2 FMOD FNDC4 FOSL2 FOXF1 FOXO1 FST FZD8 GAB2 GAD1 GADD45G GAP43 GATA2 GCNT1 GDF7 GNAQ GNB4 GPR55 GPRC5C HAND1 HAPLN1 HAS2 HDLBP HIC1 HLX HOXA4 HOXB2 HOXB3 HOXB5 HOXB6 HOXB8 HOXC8 HOXD4 HS3ST1 HS3ST2 HUNK IGDCC3 IGFBP3 IGFBP4 IL6 INPP5F INPPL1 ITM2A ITM2C JADE1 JAK1 JDP2 JUND KCNE3 KCNH2 KCNJ5 KDELR1 KIF26A KLF13 KLF5 KLF6 KLF9 KLHDC7A L1CAM LASP1 LATS2 LCAT LDB1 LIFR LMCD1 LMNA LMO3 LPGAT1 LRRC32 LRRC41 LRRN1 LRRN3 MAB21L2 MAP1B MDFI MED13L MMP14 MPP3 MSX1 MSX2 MYADM MYH9 MYO1B NACC2 NECTIN2 NFKB2 NFKBID NHSL3 NKAIN3 NKD1 NOL4L NPY1R NR0B1 NRBP1 NXN OPHN1 P3H2 P4HB PALM PDLIM2 PDLIM4 PGAP6 PHACTR2 PHLDB2 PJA1 PKNOX1 PLD2 PLEKHA6 PLS3 PLXNA2 PNPLA6 PORCN PPM1M PRDM6 PRKCE PRNP PROM1 PTCH1 PTCHD1 PTK7 PTPN14 PTPN21 PYGO1 RAC1 RALB RAP1GAP RAPH1 RASL12 RASSF8 RCE1 RHBDF1 RHOB RHOBTB3 RNF2 RRBP1 RUNX3 RYBP S100A10 SAMD4A SATB2 SCARA3 SDC4 SEMA6D SGCE SGMS1 SH3BP4 SHOX2 SLC12A4 SLC16A5 SLC45A3 SLC4A8 SLCO2A1 SLIT2 SMAD3 SOCS1 SOCS3 SORBS3 SOX5 SP5 SPECC1 SPRY4 ST8SIA1 SULF2 SVEP1 SYN3 SYNE3 TAMALIN TBL1X TBX3 TCEAL9 TCF4 TEAD1 TFAP2C TGFB1 TLE1 TLE3 TMEM119 TMEM200B TMEM51 TMOD1 TNPO1 TPBG TRIB2 TRPS1 TRPV2 TSHZ3 TUBB2A UIMC1 WLS WNT11 WNT16 WNT9B ZBTB7C ZNF804A

Column: 44318_2025_409_MOESM3_ESM.xlsx-regulonTargets-MSX2
Genes (33): ARL4C AZIN2 CNR1 CYSLTR2 DUSP2 FAM78B FMOD FOXF1 FXYD3 GATA1 GATA2 GRHL3 HAND1 MACC1 MAFB MSX2 NELL1 NKX2-1 NMBR PCDHB16 PRDM6 PRR9 PTCH1 PYGO1 SEZ6L SHOX2 SMAD6 SP6 SUCNR1 TAC3 TBX3 TMEM132C TNFRSF19

Column: 44318_2025_409_MOESM3_ESM.xlsx-regulonTargets-MXI1
Genes (16): FHIP1A HIVEP3 LFNG LYNX1 MPZ MXI1 NGFR OPTC PCDH15 PCLO RUNX3 RYR3 THSD4 TMEM100 TRPC5 TRPV6

Column: 44318_2025_409_MOESM3_ESM.xlsx-regulonTargets-MYBL2
Genes (545): AAAS AADAT ABCB9 ABHD3 ACAP3 ACTB ACTL6A ACTR2 ACYP1 ADIPOR2 ADPRS AIF1L AKR1B1 ALDH16A1 AMDHD2 ANKHD1 ANKRD28 ANLN AP1B1 AP1M1 AP2S1 AP3M2 AP4B1 AREL1 ARF3 ARFIP1 ARHGDIA ARL2 ARL6IP6 ARPC5L ARRB2 ASB1 ASF1B ASPM ATAD2 ATG16L1 ATP23 ATP6V1D ATRIP B3GAT3 BACC1 BAG4 BANF1 BCL7A BCR BMPR1A BRCA1 BRD3 BRD7 BROX BUB1B BUB3 BZW1 C11orf24 C14orf132 C1orf74 C2orf68 C3orf38 C5orf34 CALU CAMK1 CARHSP1 CASP2 CBX5 CCAR2 CCDC51 CCDC71 CCDC9 CCNB2 CCNE1 CCNF CCNT1 CCNYL1 CCP110 CD2BP2 CDC123 CDC25A CDC25C CDC27 CDC45 CDC6 CDK1 CDK11B CDK4 CEBPG CENPF CENPH CENPI CENPK CENPM CENPO CENPQ CENPU CEP41 CEP44 CEP57 CEP85 CHAF1A CHCHD2 CHD7 CHEK2 CHERP CHID1 CHTF18 CIB2 CIT CKAP2 CKAP5 CKS1B CLK2 CLN6 CMC4 CPEB1 CPSF3 CPSF7 CRK CSE1L CSGALNACT2 CSTF2 CSTF2T CTBP2 CTPS1 DAPK1 DAXX DCK DCLRE1B DCUN1D4 DDAH1 DDIAS DDX11 DDX39B DENND6A DHPS DHX30 DHX34 DHX38 DHX8 DLST DNAJA1 DNMT1 DPM1 DPP8 DPY19L3 DPYSL2 DPYSL4 DYRK1A E2F4 E2F7 E2F8 EDC4 EDRF1 EFL1 EIF1AD EIF2B1 EIF4EBP2 EIF4G1 ELAVL1 ELP5 EME1 EPB41 EPB41L2 ERBIN ERCC3 ERH ERI2 ERI3 ESPL1 ETAA1 EXOC5 EYA3 EZH2 FAF1 FAM91A1 FANCA FANCI FANCM FAR1 FBXL18 FBXO22 FBXO28 FBXO5 FBXW2 FEN1 FIBP FKBP3 FKBP5 FMR1 FOXM1 FOXRED2 FUZ G6PD GABPB1 GART GATAD2A GEN1 GGCT GIT1 GNAI3 GNL1 GNL2 GPAA1 GPANK1 GPD2 GPR161 GPRIN1 GSPT1 GTF2A1 GTF2H3 GTPBP1 GTSE1 H1-3 H1-5 H2AC15 H2AX H2AZ1 H2BC9 H3C8 HCFC1 HINT1 HJURP HMMR HNRNPA0 HNRNPD HNRNPU HNRNPUL1 HOMER1 IGF2BP1 IGF2BP3 IKBKG ILF3 INTS1 INTS7 IQCB1 ITGB1BP1 JRK KAT5 KAT7 KATNAL1 KBTBD4 KCTD20 KDM2B KHDRBS1 KIF18B KIF24 KIFC1 KLHDC4 KMT5A KPNB1 KSR2 KTI12 LARS1 LBR LIN28A LIN52 LIPT1 LITAF LMNB1 LONP1 LRRC45 LSM3 LSM5 LUC7L2 LYRM7 MAD2L1BP MANBAL MAP3K7 MAP7D1 MAPK7 MAPKAP1 MAPRE2 MARK2 MCM10 MCM2 MCM5 MCM7 MCM8 MCMBP MCRS1 MDM4 MED12L MEGF9 METTL2A METTL3 MFAP1 MFHAS1 MGAT1 MLEC MOCS3 MTA2 MTBP MTF2 MTFR2 MTMR4 MTMR9 MTX3 MYO19 NAA50 NAB1 NCAPD2 NCAPD3 NCAPH NDOR1 NEDD1 NELFE NEMP1 NFS1 NIF3L1 NOC3L NOL12 NOM1 NPHP4 NPLOC4 NRDC NSMCE4A NT5DC2 NUDCD3 NUDT21 NUDT5 NUDT8 NUP107 NUP188 NUP43 NUP62 NUP93 NUSAP1 NXT2 OGG1 ONECUT2 ORC6 OSBPL11 OSBPL8 PACSIN2 PAFAH1B3 PARG PASK PATL1 PCNA PGAP4 PHF5A PHRF1 PIH1D1 PIK3R2 PIK3R4 POLA1 PPIG PPIL1 PPIL2 PPME1 PRPF19 PRPF3 PRPF4 PRPF6 PRR11 PRR3 PRRC2C PSMD14 PSMD2 PSME3IP1 PSMG3 PTBP1 PTPN14 PURB QNG1 QSER1 RAB11A RAB8A RAD18 RAD9A RAE1 RALA RANGAP1 RAP1GAP RAP2B RBBP7 RBBP8 RBL1 RBM14 RBM15 RECQL RER1 REV1 RFC4 RFC5 RFK RHNO1 RMI2 RNASEH2C RNF167 RNF220 RNF4 RPA1 RPE RPF1 RTEL1 SART1 SASS6 SCAF1 SCAF11 SEC11A SENP1 SERP1 SET SF1 SF3B2 SFXN1 SGO1 SH3GL1 SHQ1 SIN3A SKIC8 SLC20A1 SLC25A25 SLF1 SLX4 SMAD5 SMC3 SMG7 SMYD2 SMYD4 SNN SNRNP25 SNRPA SNRPB SNRPE SNRPG SNU13 SP2 SPATA33 SPC25 SRBD1 SRCAP SRPRA SRSF2 SRSF3 SSRP1 STAG2 STAT5B STIL STK4 STMN1 SUB1 SUPT16H SUZ12 SYT13 SZRD1 TACC3 TAF11 TAF15 TAF1A TAF1C TBC1D16 TBP TCEAL2 TCEAL3 TCEANC TCERG1 TCF7 TFCP2 THAP10 THAP5 THAP7 THUMPD3 TIMM10 TIMM23 TK1 TLK1 TMEM109 TMEM138 TMEM33 TMEM97 TMSB15A TNPO3 TOE1 TOPBP1 TP53 TPP2 TPRKB TPX2 TRAIP TRAPPC10 TRIM36 TRIM37 TRMT112 TTF1 TTF2 TTK TTPAL TUBB TUBGCP4 TXLNA TXNDC16 TXNL4B U2AF2 U2SURP UBA2 UBA5 UBA6 UBAC1 UBE2F UBE2N UBE2T UBLCP1 UBN1 UBR7 UBTD2 UGDH UGGT1 UHRF1 ULK4 UNG UQCRQ USP1 USP31 USP39 USP42 UTP11 VEZF1 VMA12 VMA21 VPS25 VPS26A VPS37B VRK1 VTA1 WASF3 WDR62 WDR89 WRAP53 XAB2 XPO1 XRCC3 XRN2 ZBTB14 ZC3H13 ZC3H18 ZCCHC9 ZNF101 ZNF202 ZNF215 ZNF280B ZNF280C ZNF367 ZNF384 ZNF410 ZNF646

Column: 44318_2025_409_MOESM3_ESM.xlsx-regulonTargets-MYC
Genes (439): ABTB2 ACKR3 ACSBG1 ADAMTSL2 ADAMTSL5 ADAT2 ADCY3 ADCYAP1R1 ADISSP ADNP2 ADORA1 ADRA2C AEN AMD1 AMPD3 ANKS6 APLNR APOA5 ASCL2 ATAD3A ATAD3B ATOH8 ATP12A ATP4B BAG3 BARX1 BAZ1A BCAR3 BCL11A BCL11B BMP2 BMP4 BMS1 C1QBP C3orf80 C6orf132 C8orf33 CA5A CAMK1G CASKIN1 CCDC78 CCDC86 CCND1 CCND3 CCR4 CDC25A CDC42EP1 CDH22 CDH4 CDR2L CEBPB CELF4 CFAP77 CHCHD4 CHST13 CHSY1 CLEC12A CLPTM1L CLUH CNKSR3 CNOT7 COA7 COL27A1 COMTD1 CORO1A CRACR2A CSRNP1 CTPS1 CYB561 CYCS CYGB DAAM1 DACT1 DCTPP1 DCUN1D1 DCUN1D5 DDX18 DDX21 DDX56 DHX37 DIMT1 DIS3 DKC1 DLL1 DNAAF5 DNAJC2 DORIP1 DPH1 DPH2 DUS3L DUSP10 DUSP7 DVL1 DYNLT2 ECSIT EGFL6 EGLN3 EIF1AX EIF3B EIF3J EIF4A1 EIF4G1 ELFN1 EMC8 ENOPH1 ENPP1 ENPP3 EPHA2 ESRRA ETF1 ETV4 ETV6 EXOSC4 EXOSC5 FABP5 FAM13A FAM163A FAM163B FAM24B FARSA FEZ1 FGF19 FKBP11 FLVCR2 FOXB1 FOXN2 FREM1 FSCN1 FUT4 GALNT10 GAR1 GFPT2 GLIS1 GNL3 GNPNAT1 GPR101 GPR63 GPRIN1 GRID1 GRPEL1 GRWD1 GSTA2 GTPBP4 HAMP HAUS6 HEATR1 HERPUD1 HEY2 HIC1 HLX HMGA1 HNF1B HRH2 HS3ST1 HS3ST3B1 HS6ST1 HSPA9 HSPD1 HSPE1 HVCN1 IER3 IFRD2 IGSF9B IMP4 IMPDH2 IPO4 IQCF5 IRF4 ISM1 ITGB5 KATNB1 KAZN KCNAB1 KCNH5 KCNN3 KCTD14 KIAA0930 KIF21B KIF26A KIFC3 KLF15 KLF16 KLF5 KLHL21 KRTAP17-1 L1CAM L1TD1 LCP1 LDLRAD4 LGR5 LHX1 LIMA1 LIPG LRRC2 LSM12 LTV1 LYAR LZTS1 MAMLD1 MAZ MEGF11 MESP1 MESP2 MFSD6 MIMS1 MIXL1 MLXIP MMP9 MRM1 MRTO4 MTHFD2 MYBBP1A MYC MYH14 NAA25 NAA60 NAF1 NAT10 NAV2 NCLN NDUFAF4 NETO2 NIFK NIP7 NKD1 NKRF NME1 NOC2L NOC3L NOCT NOG NOLC1 NOP14 NOP2 NOP56 NOP58 NR1D1 NR1H2 NR5A2 NSUN2 NT5DC3 NTMT1 NTN1 NTRK1 NUAK1 NUCLEOLIN NUDT11 NUS1 NXN OAS1 OAT OIT3 OLFM1 OTOL1 PA2G4 PACSIN3 PAH PAK1IP1 PARM1 PES1 PHB2 PIGW PITX1 PLD5 PLK3 PLPP4 PNO1 PNP POLD2 POLR1E POLR1G POLR3D POLR3E POLR3G POM121C PPA1 PPARGC1B PPAT PPID PPIF PPM1G PPP1R14B PPRC1 PRCD PRKCD PRR9 PSMD7 PTRH2 PUM3 PUS7 PYGO1 QSOX2 QTRT2 RAB3A RAB3IL1 RABEPK RABGGTB RAC3 RAD51AP2 RCL1 RGMB RGS19 RIPPLY2 RND3 RNF145 RNF175 RNF24 RPF2 RRP1 RRP12 RRP15 RRP1B RRP9 RRS1 RSL1D1 SACK1F SACS SCARB1 SCARF2 SDHB SEMA4G SEMA6D SEMA7A SERPINA1 SERPINE2 SFN SH2B3 SHISA6 SHISA9 SIX2 SLC17A9 SLC19A1 SLC1A5 SLC25A19 SLC25A43 SLC27A4 SLC2A6 SLC37A2 SLC38A5 SLC39A14 SLC6A15 SLC6A9 SLC7A1 SLC7A5 SLC7A6 SLCO2A1 SLIRP SLITRK3 SLX9 SNAI1 SNAPC4 SNRPD1 SNTB1 SNX18 SNX5 SOCS1 SPRY4 SRM ST6GALNAC5 SYNCRIP TAF4B TAF9 TBC1D4 TBX3 TBX4 TCF4 TDG TDRD7 TEAD4 TFB2M TFRC THAP4 TIMM13 TIMM17A TIMM50 TIMM8A TLE3 TMEM109 TMEM132D TMEM51 TMEM74B TNFSF9 TOMM40 TOMM5 TPST2 TRIM47 TRIM65 TRIM8 TRIP10 TRMT61A TRNP1 TRPS1 TRPV2 TSPO TSR1 TTC39B TUB UAP1L1 UCK2 UGT1A1 UPP1 UQCC4 URAD URB1 USB1 USP18 UTP14A UTP20 UTP4 VDAC1 VILL VRTN WDR3 WDR43 WDR46 WNT3 WNT4 WNT5A XPOT YARS1 YBX3 YRDC ZAP70 ZBTB2 ZBTB24 ZC3H12A ZC3H15 ZFP28 ZFP42 ZIC5 ZNF296 ZNF347 ZNF367 ZNF398 ZNF407 ZNF598 ZNF622 ZNFX1 ZSCAN5A
